Paper: PMC8352559
Gene lists read by software from the paper's tables and supplementary files (Rummagene). Names were converted to human gene symbols, whatever the organism studied; row order is not kept.

Column: fgene-12-686939.nxml--Gene
Caption: Eventually, five SNPs were used as instrumental variables for PTH in the present study (**Table 2**)  Characteristics of SNPs for serum PTH levels from the GWAS meta-analysisCYP24A1RGS14CLDN14RTDR1CASR
Genes (5): CYP24A1, RSPH14, CLDN14, RGS14, CASR
